Paper: PMC5667505
Source: Rummagene, which extracts columns of genes from supplementary tables. Genes are given as human symbols even where the study used another organism, and not in the table's order.

Column: SC-006-C5SC01124H-s007.xlsx-Secretome-Unnamed_1
Caption: Click here for additional data file
Genes (77): EMILIN2, PRCP, VCAN, CLU, APP, TPP1, PPT1, DSG2, MINPP1, MAN2B1, PPIB, PTPRF, GPC3, LAMB2, HYOU1, FSTL1, SLC3A2, DAG1, QSOX2, SIAE, FAT1, PTPRK, LMAN2, FREM2, SERPINE2, SLIT2, B3GNT2, TGFB1, CTSV, MET, FN1, HLA-A, MBTPS1, GOLM1, FUCA2, MEIOC, CPVL, LAMB1, CANT1, QPCT, SLC39A10, MFGE8, ATP6AP1, AGRN, TNC, LOXL2, COL14A1, LGALS3BP, LAMC1, COL6A1, LRP1, LAMA4, SERPINI1, GBA1, BTD, CNTN1, SERPINF1, PDGFC, COCH, LAMA2, NPTX2, LAMA1, PLTP, DNASE2, PLAT, NRP1, ADAM9, SEMA3F, LAMA5, CPE, TIMP1, P3H1, APMAP, ZPR1, LTBP1, BMP2, LUM

Column: SC-006-C5SC01124H-s002.xlsx-Surface-Unnamed_1
Caption: Click here for additional data file
Genes (210): CD47, PLXNB1, CNNM2, CADM1, NCAM2, ITGA4, CD58, PLXNB2, SLC4A7, IGSF3, LDLR, CACNA2D1, DSG2, GFRA2, CALCRL, CPM, SLC39A6, CNNM4, SIRPA, EFNA5, PTPRK, SMPDL3B, SORT1, BTN2A1, KIAA1549, NPC1, CPD, DSC2, SLC3A2, LAMC1, ATP1B3, SLC12A9, EPHA3, PLXNA2, SLC1A5, MBTPS2, CD276, NECTIN3, CD63, ADGRL2, CLPTM1L, C1orf159, PACC1, PLXNA3, SCARB1, CELSR2, JAM2, PCDH1, SDK2, FGFR1, ITGA6, SLC12A6, DAG1, LRRC4B, ENPEP, TMED4, SLC39A10, ATP1B2, PLXNA1, IGSF8, ERBB2, CEMIP2, FRRS1, PTPRJ, PCDH9, ITGA8, PTGFRN, QSOX2, KIRREL1, CELSR1, TM9SF3, GBA1, ANO6, ICOSLG, MCAM, FKTN, LMAN2, NOTCH2, TM2D3, ICAM5, PRKDC, GLG1, GPR180, INSR, SLC44A1, ITGB1, PTPRF, SLC44A2, PTK7, TPP1, POMGNT2, CDH2, NCSTN, LRP1, MERTK, SEMA4C, SLC26A2, HS2ST1, TM9SF1, ATP1B1, UNC5C, PPT1, IGF2R, SYPL1, LNPEP, GPC1, M6PR, MATR3, CD40, HYAL2, CD44, HLA-A, ADGRL3, ITGA7, PRNP, PCYOX1L, SLC7A1, ZNF28, IGF1R, CNNM3, LAMP1, ALCAM, EFNB1, LRRTM4, GGT7, ITGA2, ADAM22, GNPTAB, CHST12, HLA-B, BCAM, FGFR3, ROR2, CXADR, TIMP1, EGFR, SEMA4G, SCARB2, MET, F8, RTN4R, CANT1, BPNT2, PTPRG, RAET1G, ITGA5, LAMP2, ITGAV, TMEM126A, SIRPB1, JAM3, FLT4, ITGA1, NECTIN1, SLC6A15, SDK1, GPR107, COLEC12, TMEM132E, ECE1, MAN2A1, CDC50A, ACP2, SLC39A14, GOLM1, BSG, TFRC, FAM234A, LTBR, FAS, MYORG, EPHB4, NUP210, NRP1, LRBA, TYRO3, DCBLD1, GTF2I, CD46, UST, CNTN1, CD109, B4GALT3, ATG9A, SORL1, ERGIC2, NCAM1, TMX3, ENPP1, COLGALT1, PTPRS, ULBP3, TNFRSF1A, ADAM10, MRC2, PTPRD, CSPG4, SPPL2A, NRP2, PPIA, CD151, TPBG, TMED9, KIAA0319L, NPTN, ST8SIA5, SCARF2, NRCAM, TSPAN15, CADM4

Column: SC-006-C5SC01124H.nxml--CD
Caption: in the cancer cell invasiveness experiments (Table S13†), and some examples are listed in **Table 1**  Selected CD sialoglycoproteins identified and quantified site-specifically in breast cancer cells aCD2801000CD9173.3CD87CD13097.737.5CD44CD220CD221
Genes (7): IGF1R, PLAUR, MRC2, CD44, INSR, IL6ST, LRP1

Column: SC-006-C5SC01124H-s012.xlsx-Sialylglycopeptide-quantified-Unnamed_1
Caption: Click here for additional data file
Genes (230): CD59, RTN4R, THBS1, ADGRA3, CCT8, CD55, ITGA2, TMEM248, CD274, ATP1B3, MRC2, SCARB1, CDCP1, NRP1, TPBG, SORCS2, LY75, CD276, RAET1G, MSLN, ABCA1, CANT1, GALC, ENPP1, PIGS, LAMP2, PRNP, ATP1B1, SLC44A2, TMED9, IGF2R, SLC3A2, TM9SF3, PLXNB2, CLDND1, EMP3, CDC50A, FAT1, LRP5, UHRF1, HSPA8, LAMA5, SLC6A14, LRP10, PODXL, PLAUR, ITGA3, CNNM2, CAT, SPPL2A, CD44, GOLIM4, NRCAM, SLC4A7, EPHB2, NECTIN1, PTGFRN, PIEZO1, ADAMTS15, IGF1R, ITGAV, MPZL1, ADGRG6, CLU, CD63, GPC1, CD82, COLGALT1, DCBLD1, SLC39A10, ECE1, DSG2, SYPL1, NCEH1, POFUT3, PLXNA1, HEXB, RNF149, PACC1, ITGB5, IL6ST, EGFR, ITGA5, EPHA2, BTN2A1, MCAM, ERBB3, SLC39A6, TIMP1, FGFRL1, MXRA8, TTYH3, MICA, ITGB4, TMEM132A, CEACAM5, HLA-A, PCDHGB4, LAMP1, CLMP, TFRC, TACSTD2, AREG, SDK1, SLC2A1, SLC22A5, L1CAM, VSIR, CD47, ATRN, PTPRF, MILR1, EFNA4, ADAM10, FOLR1, ITGA1, HLA-DRA, ALCAM, FAT4, OLA1, CXADR, SLC1A5, EFNA5, GPR107, PRSS23, AMIGO2, ESAM, THBD, PSME4, GOLM1, PTPRG, SORT1, ENO1, GFRA1, F3, TMED4, OSMR, CD40, ENTPD2, CD151, CADM4, LRP1, ACAD9, CD74, NEO1, MET, ICOSLG, KIRREL1, SEZ6L2, FLRT3, FAM174A, RAD50, CSPG4, PFN1, LDLR, STT3A, CSF1, ICAM1, CXCL16, PLXND1, VASN, RPS15, GBA1, AXL, PRPF19, SLC7A1, LAMC1, IGSF8, PLPP2, ANO6, CD46, SEMA4B, ITGB1, SIAE, IGSF3, PPIA, HLA-B, ADAM8, ICAM2, NECTIN3, CELSR2, PSMD2, LTBR, STT3B, ROR1, BMPR2, NCSTN, DCBLD2, PTPRM, ADAM17, PTPRJ, LGR4, NCAM2, DAG1, HEG1, M6PR, FAM234A, PTPRU, INSR, SLC16A3, UBA1, HLA-C, HS2ST1, BTN3A3, SEMA4D, ELAPOR1, NPTN, CADM1, CACNA2D1, PCDH1, ITGA6, BST2, NT5E, ADGRF5, EFNB1, PTK7, TGM2, PTPRS, EPHB4, IFNAR1, BSG, CDC50B, SEMA7A, ERBB2, RAET1L, BCAM, SEMA4C, RPL6, MICB, LGALS3BP

Column: SC-006-C5SC01124H-s013.xlsx-cell_adhesion-Table_S8_Up-regulated_N-sialoglycoproteins_related_to_cell_adhesion
Caption: Click here for additional data file
Genes (29): ICAM2, MSLN, ITGB1, ITGA3, CD44, DCBLD2, SEMA4D, DSG2, PTK7, EGFR, ITGA5, CD47, ITGAV, ALCAM, ITGA2, ITGA6, NRP1, PTPRM, MCAM, ICAM1, L1CAM, ITGA1, FAT4, ITGB4, ITGB5, CD151, FAT1, THBS1, NPTN

Column: SC-006-C5SC01124H-s009.xlsx-Glycosylation-site-identified-Unnamed_1; SC-006-C5SC01124H-s011.xlsx-SILAC_Surface-Unnamed_1
Caption: Click here for additional data file
Genes (273): LAMA5, SLC4A7, IGSF3, SLC1A5, NOTCH2, CANT1, HLA-A, CEACAM6, CSPG4, IFNAR1, SLC1A4, L1CAM, TMED9, MICA, PVR, ICAM1, RAET1L, ECE1, LMAN2, ALCAM, PLPP3, ADGRG6, PLPP2, IGSF8, CAT, CCT8, PTPRJ, F3, NCEH1, GFRA1, CD82, ITGA2, CADM4, RPS15, UHRF1, TTYH3, NCAM2, EFNB1, PCDHGC3, ITGA5, SLC44A2, SLC7A1, LRP1, GNS, PCDHGB5, LRP10, EMP3, PLXND1, PTPRG, ICOSLG, NEO1, LAMC1, SORCS2, LAMP2, MET, PLAUR, ACAD9, THBS1, EPHB3, CD44, EGFR, CLDND1, ADAM22, FOLR1, ADGRF5, TM2D1, SLC22A5, HSPA8, PLXNA1, SCARB1, IGF1R, PIEZO1, CD40, HLA-B, CLU, PCDHGB4, OSMR, ROR1, NCSTN, CD46, ITGA1, LAMP1, UBA1, NRP2, SLC39A10, TGM2, NPTN, SEMA7A, CELSR2, CDON, FAT1, BTN3A3, PDLIM7, ESAM, PTPRM, PIGS, LDLR, POFUT3, CDCP1, CDC50A, BPNT2, TMEM26, VSIR, ITGB1, CSF1, MPZL1, HLA-DRA, PODXL, AMIGO2, EFNA4, NECTIN3, ENPP1, THBD, TMEM248, DAG1, TACSTD2, HPCAL1, AGRN, GPR107, MSLN, CD63, CEACAM5, ITGA6, SLC6A14, PTK7, MRC2, HLA-E, GBA1, RAD50, ADAM10, SEZ6L2, TFRC, FAM234A, ITGA3, ERBB3, PSME4, ZNF804A, CLMP, DCBLD2, LGR4, MXRA8, EPHA2, PFN1, PSMD2, CACNA2D1, CD109, ADGRA3, CD47, ACVR1, PCDH1, RTN4R, CDC50B, HEG1, LY75, NECTIN1, GPC1, PTGFRN, SLC16A3, STT3B, FAM174A, ERBB2, FAT4, SORT1, PTPRU, SEMA4C, SCARB2, GGT1, TPBG, ADAM17, NRCAM, LTBR, SLC2A1, TM9SF3, IGF2R, SIAE, CD151, CADM1, RPL6, CXADR, FLRT3, SLC39A6, CD74, LGALS3BP, PLXNA3, RNF149, SDK1, GPR39, ENO1, INSR, HLA-C, AXL, PPIA, RAET1G, EFNA5, PCYOX1, PRNP, OLA1, CD274, ENTPD2, ELAPOR1, ADGRG1, PRPF19, CD276, EPHB4, BST2, GALC, ITGB5, MMP15, SEMA4B, MILR1, FGFRL1, AREG, GGT7, GOLM1, DSG2, CD59, PACC1, GOLIM4, FAM171A1, PTPRS, CNNM3, BMPR2, MICB, PTPRF, SLC3A2, TMED4, BSG, LRP5, BTN2A1, ANO6, NT5E, ST14, IL6ST, MCAM, FCGRT, BCAM, ATP1B1, F2R, COLGALT1, VASN, TIMP1, STT3A, TMEM132A, SEMA4D, CPD, ATP1B3, FREM2, ADAMTS15, ATRN, TENM3, CNNM2, EPHB2, PLXDC2, NRP1, ZDHHC1, ABCA1, SYPL1, ITGB4, PLXNB2, HEXB, ADAM8, SPPL2A, CXCL16, PRSS23, CD55, ITGAV, M6PR, MAN2B1, ICAM2, HS2ST1, DCBLD1, MSN, KIRREL1

Column: SC-006-C5SC01124H-s004.xlsx-Sialylglycopeptide-quantified-Unnamed_1
Caption: Click here for additional data file
Genes (208): CAT, CD276, NECTIN3, ENO1, PLXND1, MICB, LGALS3BP, SEMA4B, ALCAM, BSG, TMED4, UHRF1, EPHB4, SLC16A3, ROR1, ESAM, SLC6A14, SLC3A2, FLRT3, PRNP, SLC22A5, IGF1R, SLC7A1, FAT1, SLC39A10, CEACAM5, LRP10, RAET1L, ICAM1, LY75, AXL, PLXNA1, BTN3A3, AREG, NPTN, ABCA1, PTGFRN, EFNB1, CSF1, GPC1, PRSS23, ITGA1, PSMD2, LAMC1, CDC50B, SEMA4D, RPS15, M6PR, BMPR2, EMP3, TMED9, LDLR, CLU, LAMP2, ATP1B1, PIEZO1, PTPRS, CADM4, CD40, ITGA2, ADGRA3, GFRA1, ECE1, MILR1, IGSF8, CD82, CD74, ADGRF5, FOLR1, PTPRJ, OLA1, TGM2, ENPP1, TMEM248, BCAM, PCDHGB4, PTPRM, F3, ITGA6, LAMP1, KIRREL1, CANT1, PTPRF, TACSTD2, TM9SF3, ICOSLG, PRPF19, CD63, PPIA, FAM234A, HSPA8, PLXNB2, INSR, HLA-B, CD46, ADAMTS15, HLA-A, SLC39A6, CCT8, CD59, EGFR, LRP1, PTK7, ATP1B3, NT5E, TFRC, RPL6, SEZ6L2, SEMA7A, ERBB3, IL6ST, FAT4, GOLM1, DCBLD1, CLDND1, LAMA5, ADAM8, TTYH3, CD274, TPBG, NEO1, THBS1, IGF2R, PTPRU, RTN4R, CSPG4, MPZL1, SEMA4C, CXADR, PODXL, FAM174A, SDK1, CD44, DSG2, IGSF3, ADGRG6, PACC1, HLA-C, NRP1, EPHB2, FGFRL1, GPR107, ITGB1, TIMP1, PLPP2, L1CAM, PIGS, SORCS2, SLC1A5, CD47, NRCAM, POFUT3, SIAE, MSLN, BST2, MRC2, ADAM17, ITGB4, ITGB5, EPHA2, MXRA8, CADM1, ITGA5, PLAUR, LTBR, CD55, ATRN, TMEM132A, HLA-DRA, ITGA3, NCAM2, MET, GOLIM4, MICA, CXCL16, ANO6, CELSR2, COLGALT1, ERBB2, VASN, MCAM, PFN1, LGR4, GBA1, HEG1, CDC50A, HS2ST1, RAD50, ICAM2, SLC4A7, DCBLD2, HEXB, OSMR, NCSTN, NECTIN1, SLC44A2, NCEH1, ITGAV, IFNAR1, PCDH1, CDCP1, RNF149, LRP5, SYPL1, SLC2A1, ACAD9, RAET1G, EFNA5

Column: SC-006-C5SC01124H-s010.xlsx-Breast_SILAC-Unnamed_1
Caption: Click here for additional data file
Genes (140): LAMP1, NCSTN, PTPRM, ITGA1, ITGB4, FGFRL1, IGF2R, MRC2, F3, BCAM, FLRT3, FAT1, PCDH1, PTPRU, NRCAM, CD274, NRP1, BTN3A3, VASN, SEMA4D, TMED4, FREM2, ADAM10, CD55, PTPRS, HLA-DRA, FAT4, TMEM132A, IGSF3, LRP10, BTN2A1, VSIR, CD44, ADAM8, CD276, ERBB3, HLA-B, FAM171A1, DCBLD2, NECTIN1, EPHB4, PLXNB2, DCBLD1, PLXDC2, PTGFRN, MXRA8, ESAM, NOTCH2, ADAM22, HLA-C, BMPR2, NCAM2, PLXNA1, ICOSLG, LY75, SEMA4B, PCDHGB5, ALCAM, MPZL1, CADM4, SORCS2, TACSTD2, CSF1, SORT1, LDLR, ITGA5, CLMP, FAM174A, SEMA4C, EPHA2, NEO1, ITGAV, MMP15, MCAM, TMED9, ERBB2, EPHB3, ELAPOR1, LMAN2, PVR, ITGB5, CPD, LTBR, IFNAR1, AMIGO2, RAET1G, INSR, MILR1, HEG1, OSMR, M6PR, NPTN, FCGRT, CADM1, LRP5, ADAM17, ICAM1, EGFR, ITGA6, ITGA3, CXCL16, IL6ST, EPHB2, PLXNA3, PTPRG, MICA, LAMP2, L1CAM, MICB, ACVR1, PTPRF, TPBG, PTPRJ, DSG2, BSG, EFNB1, SEZ6L2, MET, NRP2, CACNA2D1, PTK7, KIRREL1, ITGB1, LRP1, AXL, PODXL, ROR1, PCDHGB4, THBD, ATRN, CD40, IGF1R, CXADR, ICAM2, CD46, DAG1, PCDHGC3, HLA-A, ITGA2, CSPG4

Column: SC-006-C5SC01124H-s010.xlsx-Breast_SILAC-Unnamed_2
Caption: Click here for additional data file
Genes (20): BPNT2, ATP1B3, BST2, ATP1B1, ENPP1, ST14, CD74, GGT1, GOLM1, POFUT3, CANT1, NCEH1, TFRC, FAM234A, GOLIM4, GGT7, AGRN, ECE1, HS2ST1, SLC3A2

Column: SC-006-C5SC01124H-s010.xlsx-Breast_SILAC-Unnamed_3
Caption: Click here for additional data file
Genes (50): CD82, TTYH3, ADGRG1, TM9SF3, SLC39A6, CD63, PLPP2, ZDHHC1, ADGRG6, SLC4A7, CD151, TMEM26, STT3A, ADGRA3, PLPP3, SLC6A14, CNNM2, EMP3, CD47, SLC22A5, ENTPD2, SLC16A3, ABCA1, SLC7A1, SLC44A2, F2R, GPR39, CDC50A, GPR107, TMEM248, SLC1A4, SCARB2, SLC2A1, PACC1, TM2D1, LGR4, SLC1A5, ADGRF5, CLDND1, PIEZO1, SYPL1, SCARB1, ANO6, CDC50B, CELSR2, STT3B, SPPL2A, SLC39A10, CNNM3, PIGS

Column: SC-006-C5SC01124H-s008.xlsx-Membrane-Unnamed_1
Caption: Click here for additional data file
Genes (481): F2R, GALNT10, P2RX4, SGCB, SPPL2A, PTPRG, TMX3, STIMATE-MUSTN1, M6PR, TM9SF3, TSPAN31, ROR1, SLIT2, CERS6, DCBLD2, TTYH3, ITFG1, LGR4, ATP6V0A1, FAS, PLTP, ADGRE2, LMAN2, ST3GAL6, SV2A, PTPRD, TCTN3, SIAE, PGAP6, RAET1L, IGFBPL1, ITGB1, SERPINF1, FNDC10, GLMP, PCDH7, FAM174A, SCAP, CTSB, GLT8D1, SLC2A1, CASD1, SLC22A5, ERGIC2, CA12, SDK2, CD109, GPC3, PTPRS, TMEM108, MYRF, SLC12A6, LGALS3BP, ADGRL3, EMP3, WNT5B, QSOX2, PLXNB2, RFNG, FGFRL1, MRC2, IGDCC4, SLC39A6, PLXNA3, APLP2, L1CAM, EFNA1, NRCAM, FAM234A, HGSNAT, ENTPD2, EFNB3, SUSD5, PVR, FKRP, CD40, IGSF1, OSTM1, BPNT2, MBTPS1, ANO6, EMB, SCARF2, SLC44A2, GNS, PPIF, PTPRK, NEO1, LGMN, JAM2, EPHB4, SLC15A4, JAG2, EGFR, CNNM4, NDST1, ENPP1, SEMA4B, JAM3, IGSF8, CD47, CSPG5, MCOLN1, KIRREL1, EDA2R, CD58, PLXNB1, PROCR, TIMP1, EFNA4, ATG9A, ATP1B2, NECTIN3, MERTK, SLC39A10, FAT4, MICB, SDK1, ICAM5, LRRC8A, CD9, CD46, LTK, LAMA4, CXADR, WNT11, CD55, ACVR1, TGOLN2, PACC1, EFNA5, ATP1B3, ATRN, SLC2A13, SLC6A15, ITGA2, PIEZO1, GLG1, RCN1, GNPTAB, SLC1A4, ULBP3, PTPRU, LAMC1, ACE, SLC44A5, PCDHGC3, DSC2, TICAM2, GLB1, LAMA3, NOTCH2, PTPRJ, FAT3, SCARA3, GTF2I, RECK, GOLIM4, ADGRG6, TFRC, HYOU1, LAMA1, SLC12A9, NECTIN2, LNPEP, EPHA5, NAGPA, HLA-B, BTN3A3, HSPG2, RTN4R, ADAM15, TYRO3, NRP1, CHST10, TSPAN6, ATP1B1, SLC39A14, ENPP4, LRRC8E, IGF2R, SPPL2B, CNTFR, PSAP, ITGA7, SPARC, EPHA4, PTCH1, FUCA1, ITGB5, MCAM, NT5E, CNNM3, CALU, ADGRL2, CACNA2D2, COCH, CPM, MAN2A1, GOLM1, FLT4, ADAM17, FAM20B, PLXNA1, SIRPA, ADAM19, GLCE, LRPAP1, LAMP1, PPM1L, VSIR, GPR107, SIDT2, SMPDL3B, CHSY1, TMEM9B, ADGRA3, CNTN1, SLC46A1, HNRNPK, MICA, UNC5B, TSPAN2, PCDH1, COLEC12, ADGRA2, SYPL1, LAMB1, BSG, IL6ST, FAM234B, MGAT4B, GRID1, ESAM, DAG1, CEMIP2, TM9SF1, FUCA2, GAS1, APMAP, CDC50A, SLC60A1, LRRC8B, CLU, CLCN3, LAMP3, SORT1, ABCG2, INSR, NAGLU, ELAPOR2, GPR180, IGF1R, SLC4A7, ECE1, NCR3LG1, PLXDC2, FAM171B, NPTN, ITGA5, LRP8, LRP2, BCAM, LAMP2, LIFR, FAT1, THBD, GUSB, PLAT, ADAM22, SORL1, NID2, GOLM2, FRRS1, ALCAM, CDH2, B4GALT3, SLC1A5, CHST3, TNFRSF11A, SIRPB1, SLC44A1, ABHD10, TMEM106C, PPIA, GLA, GALNT1, TMED4, GRN, PTK7, CADM4, RNF149, GXYLT2, SEMA4F, MEGF9, CHST12, PIGT, LSAMP, BMPR2, ITGA1, IL17RC, ATP6V0A2, SCARB2, TMEM132A, PCDH9, CD59, POFUT3, TCTN2, PLPP3, NOTCH3, DSE, NRP2, ATP6AP1, ITGAV, PODXL, FKTN, EPHA3, ADAM10, GPC1, AGRN, PRPF8, CELSR1, CD44, PODXL2, PLD3, WNT5A, CTSV, TM2D3, DNASE1L1, NCAM1, MAN2A2, LAMA5, PLXND1, TMEM132E, FZD4, DCBLD1, STT3B, KREMEN1, CSPG4, SMO, ENPEP, LRRC4B, LMBRD1, MELTF, MME, LINGO1, CACNA2D1, DSC3, FKBP10, TSPAN13, TMEM248, EFNB1, SCARB1, GALNT3, EPHA2, EFCAB14, UNC5C, FGFR2, PCDH17, VSIG10, LRP4, DSG2, HS6ST2, UST, HYAL2, SEZ6L2, ST3GAL4, CPD, CD68, PTPRF, CTSD, NCSTN, GBA1, IFNGR1, TSPAN15, SLC35A5, SLC26A2, SLC7A1, MFGE8, EFNB2, FAM171A2, SLC7A2, IGSF3, NCAM2, GGT7, NXPE3, PLXNA2, ICOSLG, ITGA3, MOXD1, KIAA0319L, CD276, FLRT3, EXTL3, PIGG, TM2D1, SSR2, MBTPS2, BTN2A1, MET, LRP1, C1orf159, CLN5, SLC3A2, IL17RA, MPZL1, LIPA, ITGA8, CPVL, TPBG, LDLR, ACP2, SLC1A3, IL13RA1, PTTG1IP, LRRTM4, CD151, TENM3, CELSR2, LRP3, FGFR1, GAA, MFAP3L, PTGFRN, FGFR3, ASAH1, TMED9, MYORG, SLC11A2, EPHB3, PLAUR, EPHB2, NECTIN1, S1PR2, CADM1, LOX, CLDND1, MAN2B1, SEMA4C, TMEM87B, GLT8D2, MAN2B2, PRNP, TSPAN3, ALPL, HS2ST1, CLMP, HLA-A, FCGRT, KIAA1549, KIT, MGAT5, PPT1, CTSC, ITGA4, CANT1, TPP1, HLA-F, MEGF8, CNNM2, CD63, SLC23A2, SLC17A5, LRP11, TMEM181, ABCA2, FREM2, IFNAR1, NTRK2, GCNT1, NPC1, CDH12, RXYLT1, ATRAID, RAET1G, ANTXR1, ERBB2, CTSA, CHSY3, ERBB3, ITGA6

Column: SC-006-C5SC01124H-s006.xlsx-Sialylglycopeptide-quantified-Unnamed_1
Caption: Click here for additional data file
Genes (56): LAMP2, CD46, CD276, ERBB2, CD59, ICOSLG, SEMA7A, F3, ITGA6, IGF2R, PTGFRN, IGSF8, ITGA2, MCAM, ITGA1, ALCAM, NT5E, ITGB1, CD55, NECTIN3, ICAM1, LY75, ATP1B3, CD82, MRC2, CDCP1, IL6ST, LRP1, CD44, BST2, INSR, ITGA5, CD47, CD40, CD74, BCAM, CD274, CEACAM5, PTPRJ, BSG, L1CAM, LAMP1, CD63, PRNP, ITGA3, TFRC, PLAUR, ADAM8, SEMA4D, ADAM17, NRP1, NECTIN1, ITGB4, IGF1R, ITGAV, ICAM2

Column: SC-006-C5SC01124H-s006.xlsx-Sialylglycopeptide-quantified-Unnamed_2
Caption: Click here for additional data file
Genes (52): ICOSLG, CD44, MCAM, SEMA4D, ADAM8, PLAUR, CD74, IGF2R, PTGFRN, CD276, ERBB2, ITGA1, ITGB4, CD40, PRNP, TFRC, BSG, CD82, ATP1B3, CD274, INSR, CEACAM5, ALCAM, IGSF8, ITGAV, MRC2, NT5E, ITGB1, NECTIN1, CD59, CD63, BST2, CD47, NRP1, PTPRJ, F3, LRP1, ITGA5, LAMP2, ICAM2, IL6ST, BCAM, CDCP1, L1CAM, SEMA7A, LAMP1, CD46, IGF1R, CD55, ITGA6, ADAM17, ICAM1

Column: SC-006-C5SC01124H-s005.xlsx-Total_sites-Unnamed_1
Caption: Click here for additional data file
Genes (87): IGF2R, ITGA5, IL17RA, LRP1, NT5E, BSG, ICAM1, CD151, PVR, ITGA6, ATP1B3, SIRPB1, SEMA7A, ITGA4, L1CAM, ADAM8, BCAM, CD40, NECTIN1, LAMP2, F3, PTGFRN, PRNP, ENPEP, ADAM10, SLC44A1, CEACAM5, ITGB4, NCAM1, CDH2, LY75, IFNGR1, CD74, PTPRJ, ITGA1, CEACAM6, NECTIN2, IL13RA1, ITGA2, CD55, ITGAV, BST2, INSR, FGFR3, MRC2, CD59, MELTF, CD58, JAM2, TNFRSF1A, GGT1, CD109, MME, ADAM17, ICAM2, SIRPA, CD82, CD68, ITGB1, LIFR, CD44, CD47, ITGA3, FAS, ALCAM, IGSF8, FGFR1, CDCP1, PLAUR, THBD, LAMP3, CD63, CD274, TFRC, ICOSLG, CD276, TNFRSF11A, CD46, IL6ST, NRP1, IGF1R, ERBB2, LAMP1, MCAM, NECTIN3, KIT, SEMA4D

Column: SC-006-C5SC01124H-s005.xlsx-Total_sites-Unnamed_2
Caption: Click here for additional data file
Genes (79): PVR, MME, ERBB2, ICAM2, LRP1, TNFRSF11A, ITGA6, ITGA5, INSR, F3, CD276, IFNGR1, ALCAM, FGFR3, NECTIN1, CDH2, LAMP3, CD68, LAMP1, JAM2, FAS, NRP1, CD151, IL6ST, ENPEP, IGF1R, SIRPB1, ITGB4, LAMP2, CD44, PTPRJ, NECTIN2, BSG, ITGAV, CD63, ADAM10, ATP1B3, ADAM8, CD55, TNFRSF1A, SEMA4D, NCAM1, KIT, CD59, CD58, LIFR, PRNP, SEMA7A, NT5E, CD109, ICAM1, FGFR1, CEACAM6, ICOSLG, CEACAM5, ITGB1, GGT1, CDCP1, PLAUR, L1CAM, ADAM17, CD46, CD40, CD274, IL17RA, TFRC, ITGA1, BCAM, MELTF, CD82, MRC2, BST2, THBD, IGF2R, IGSF8, CD74, MCAM, PTGFRN, CD47
